Paper: PMC12419846
Gene lists read by software from the paper's tables and supplementary files (Rummagene). Names were converted to human gene symbols, whatever the organism studied; row order is not kept.

Column: ACEL-24-e70144-s002.docx-0-Target
Genes (13): EGFR, VAT1, GLRX3, NELL1, ATL2, ATOX1, GDF15, ENPP5, HTRA1, IL6R, NDST1, FSTL3, CNTD1
